Paper: PMC10122297
Source: Rummagene, which extracts columns of genes from supplementary tables. Genes are given as human symbols even where the study used another organism, and not in the table's order.

Column: 40170_2023_305_MOESM1_ESM.docx-1-CIN29
Caption: See **Supplement**  Additional file 1: Supplementary Materials and Methods, Supplementary Figures, SupplementaryTables, Supplementary References
Genes (24): KIF20A TTK CCNB2 FOXM1 CEP55 ZWILCH AURKA ZWINT KIF4A ECT2 AURKB ESPL1 MAD2L1 PTTG1 H2AX CDCA8 CCNB1 CDC20 RAD21 NEK2 PRC1 TOP2A RFC4 TPX2

Column: 40170_2023_305_MOESM1_ESM.docx-2-MMC2-senescence
Caption: See **Supplement**  Additional file 1: Supplementary Materials and Methods, Supplementary Figures, SupplementaryTables, Supplementary References
Genes (43): TFEC PIK3IP1 CST1 VNN1 TG ACTBL2 NXF3 KRT17 NCF2 RTL9 SPATA18 XIRP1 H2BC21 CTSS MMP3 GPNMB H4C8 COL17A1 GIMAP6 SERPINB7 MAF NEURL3 FOLR2 BNIP5 TNFSF15 UBD DAPP1 IL6 LUM SLC6A3 CHI3L2 CXCL10 CSF2 ABCA12 ITGAM PLA2G4C ACE2 NECTIN4 DUOX2 IGFL2 RAI2 CXCL11 TMEM140

Column: 40170_2023_305_MOESM1_ESM.docx-2-MMC2-senescence_1
Caption: See **Supplement**  Additional file 1: Supplementary Materials and Methods, Supplementary Figures, SupplementaryTables, Supplementary References
Genes (44): TP53INP1 SPMIP1 AOX1 YPEL2 CREBRF ARHGEF37 BTG2 NATD1 OPTN H2BC15 H2BC6 ADGRF4 FILIP1L TMEM86A SLFN5 TMEM217 H3C6 RUNDC3A PGM2L1 TNFAIP3 H2BC5 BIRC3 LAMC2 ARL14 MR1 IRF9 DNAI4 PLB1 POPDC2 GABARAPL1 FBXO32 HLA-B RIGI ATOSB CDKN1A H2BC4 GBP3 H2BC18 H3C10 QPCT CCN3 H2AC6 AQP7 ITGB6

Column: 40170_2023_305_MOESM1_ESM.docx-2-MMC2-senescence_2
Caption: See **Supplement**  Additional file 1: Supplementary Materials and Methods, Supplementary Figures, SupplementaryTables, Supplementary References
Genes (41): IRAK2 PBXIP1 DNAJB2 B2M DUSP10 AMPD3 ZNFX1 LACC1 ATOSA CYLD SP100 IRF1 SRPX2 LAMB3 PNMA2 SUSD6 TAP1 EEIG1 ERAP2 GADD45A PPP2R5B CALCOCO1 ITGB8 ZFYVE1 NEU1 MAPK11 ARMCX3 CPEB2 FBXL2 RELB APOL2 TMOD2 YPEL5 PSAP CTSF TIMP2 PINK1 GRN TAPBPL HLA-C CARD6

Column: 40170_2023_305_MOESM1_ESM.docx-2-MMC2-senescence_3
Caption: See **Supplement**  Additional file 1: Supplementary Materials and Methods, Supplementary Figures, SupplementaryTables, Supplementary References
Genes (43): POLD3 DNMT1 RPA3 CCDC34 POLE PTMA USP1 DBF4 HAUS4 HAUS5 NCAPD3 TFAP4 CCDC138 PFAS TONSL NSD2 TEDC1 HNRNPD RANBP1 HNRNPA2B1 CPAP NASP ALYREF DEK ANP32B HAUS7 CDCA4 SKP2 HLA-E SLC19A1 RNASEH2A FANCE INCENP MIS18A PHF19 HNRNPA1 SSRP1 SUV39H1 IMPA2 RTEL1 TAF9B KIF3C COQ3

Column: 40170_2023_305_MOESM1_ESM.docx-2-MMC2-senescence_4
Caption: See **Supplement**  Additional file 1: Supplementary Materials and Methods, Supplementary Figures, SupplementaryTables, Supplementary References
Genes (43): TIMELESS UBE2T HAUS1 NUDT1 HIRIP3 DUT HMGN2 SAPCD2 CENPV H2AX LBR POLD1 ANP32E ARHGAP19 KIF22 TUBA1B PSIP1 RFC4 NUP210 RFC5 NDC1 MMS22L CKS1B H2AZ1 FSBP NRM DNA2 KNTC1 CHAF1B PSRC1 FBL ITGB3BP MCM6 DTYMK MCM2 FANCG EXOSC8 ACAT2 HMGB1 HNRNPA1L3 DYNC2I2 MCM7 SNRPA

Column: 40170_2023_305_MOESM1_ESM.docx-2-MMC2-senescence_5
Caption: See **Supplement**  Additional file 1: Supplementary Materials and Methods, Supplementary Figures, SupplementaryTables, Supplementary References
Genes (14): FANCD2 CDT1 POLE2 MCM5 HMGB2 LMNB1 PTTG1 UHRF1 DEPDC1B SPC24 CDCA7 PRIM1 TMPO ATAD5
